Gene lists read by software from the paper's tables and supplementary files (Rummagene). Names were converted to human gene symbols, whatever the organism studied; row order is not kept.

Genes (153): ABCF1, AEBP2, AFDN, AFTPH, AGFG1, AKAP12, AMPD2, ANLN, ARAP3, ARFGAP2, ARHGAP12, BAZ1B, BAZ2A, BCAR3, BRPF1, C1orf198, CDC37, CDC42EP1, CDC42EP4, CDCA2, CDCA3, CDK14, CDKL5, CENPC, CEP131, CGN, CNOT12, CRIP2, CROCC, DARS1, DBNL, DCK, DDX24, DEK, DENND1A, DLC1, DLG5, DNMT1, DOCK10, DOCK7, DPYSL3, DTL, DUSP16, EAF1, EHBP1, ENAH, EPB41L2, ERBB2, ERBIN, ESCO2, EZHIP, FAM171A1, FLYWCH1, FOXO3, FRS2, FYTTD1, GIPC1, HELB, HIRIP3, HNRNPU, HSP90AB1, IQGAP3, IQSEC1, KIAA0586, KIF4A, KIRREL1, KSR1, LARP1, LASP1, LIG1, LIMD2, LMO7, MAP1A, MAP1S, MARCKSL1, MASTL, MDC1, MEAK7, MELK, MGA, MICAL3, MKI67, MRE11, MTCL1, MTMR12, MTUS1, NUSAP1, OSBP, PALM2AKAP2, PBK, PCM1, PDZD4, PEAK1, PGBD3, PHF2, PHLDB1, PHLDB2, PLCD1, PLCG1, PLEKHA5, PPFIBP1, PPP1R12A, PRDM2, PRICKLE3, PRRT3, PTK2, PTPN13, RAB11FIP1, RACGAP1, RALGAPA2, RASSF7, RBM12B, RELL1, RFC1, RPL17, RPL18A, RPL24, RPS6KC1, RSL1D1, SAMHD1, SAP30, SEC14L1, SFMBT1, SGO2, SH3PXD2B, SHB, SMTN, SPIRE2, SPTBN1, SRSF2, SSH3, TBC1D4, TBKBP1, TP53BP1, TPD52, TPD52L2, TPX2, TRIM22, TSEN2, TTK, UBR5, UFD1, UTP20, WDR70, XRCC6, XRN2, ZBTB21, ZBTB38, ZBTB7A, ZC3HC1, ZNF280B, ZNF609, ZNF638
Column: EMBJ-37-e99559-s006.xlsx-upregulated_phosphosites-Gene_names; EMBJ-37-e99559-s006.xlsx-upregulated_phosphosites-Gene_names_1
Caption: < 0.05, representing potential CDKL5 substrates, whereas 159 were lower in abundance (Fig 2A; **Dataset EV1**)  Dataset EV1  Click here for additional data file

Genes (134): ABCF1, ABLIM1, ADNP, AHNAK, ANTXR1, APC, APEH, ARID2, ARID3A, ATAD2, ATXN7, BAZ2A, BCL2L13, BCL3, BCLAF1, BLTP1, BMI1, CAAP1, CD2AP, CEP128, CHD1, CLASP1, CLCN7, CLN3, COL28A1, DDX1, DHX16, DIS3L, DMWD, E2F7, EEF2K, ERC1, ESS2, FLVCR1, FNBP4, GABRA6, GOLM1, GON4L, GRAMD1A, HEATR1, HEG1, HMMR, HNRNPC, HNRNPK, HNRNPUL2, HUS1, INTS7, IQSEC1, IWS1, KATNIP, KPNA2, LCOR, LMNA, LMNB1, LMNB2, LRRD1, MACF1, MAGEA11, MAPK3, MDN1, MED26, MISP, MOCS3, MPHOSPH6, MPZL1, MRPL14, MTF2, MYO18B, NES, NFIL3, NIPBL, NMT1, NOL8, NSD2, NUP214, ORAI1, PALM, PBRM1, PCNT, PDS5B, PHF14, PHLDB2, PHRF1, PIK3AP1, PLEKHA3, PLEKHF2, PLEKHG3, PNN, PPIG, RAB9A, RING1, RNPEP, SCAF11, SEMA6B, SERBP1, SHROOM1, SIPA1L1, SLC12A7, SLC9A1, SORBS1, SPEN, SPINDOC, SRRM2, STAP2, STK10, STX12, SUPT5H, SUSD5, THOC5, THRAP3, TJP1, TMX1, TNRC6A, TOE1, TOPORS, TOR1AIP1, TP53BP1, TRAF1, TRIM24, TSPAN18, USP40, VAPA, WDR59, WTAP, YJU2B, YLPM1, ZC3H13, ZCCHC7, ZFP36L1, ZMYM4, ZNF174, ZNF444, ZNF641, ZNF804B
Column: EMBJ-37-e99559-s006.xlsx-down-regulated_phosphosites-Gene_names; EMBJ-37-e99559-s006.xlsx-down-regulated_phosphosites-Gene_names_1
Caption: < 0.05, representing potential CDKL5 substrates, whereas 159 were lower in abundance (Fig 2A; **Dataset EV1**)  Dataset EV1  Click here for additional data file

Genes (6): CEP131, FERMT2, MAP1S, NUSAP1, PDZD4, RASSF7
Column: EMBJ-37-e99559-s010.xlsx-Fig_4B-Unnamed_1
Caption: Source Data for Figure 4  Click here for additional data file

Genes (8): CDKL1, CDKL2, CDKL3, CDKL4, CDKL5, CEP131, DLG5, MAP1S
Column: EMBJ-37-e99559-s003.xlsx-Plasmids_CDKL5-Unnamed_1
Caption: A list of plasmids, oligonucleotides and peptides used in this study is shown in **Table EV1**  Table EV1  Click here for additional data file

Genes (8): AMPH, CEP131, DLG5, FERMT2, MAP1S, NUSAP1, PDZD4, RASSF7
Column: EMBJ-37-e99559-s003.xlsx-Peptide_list-Name
Caption: A list of plasmids, oligonucleotides and peptides used in this study is shown in **Table EV1**  Table EV1  Click here for additional data file

Paper: PMC6293279
